Paper: PMC7489641
Source: Rummagene, which extracts columns of genes from supplementary tables. Genes are given as human symbols even where the study used another organism, and not in the table's order.

Column: v1.xml-Extended_Data_Table_1-Gene
Genes (6): CTU2 DLK1 JAK2 MPL MRE11 NBN

Column: v1.xml-Table_1-Locus
Genes (10): CTU2 DLK1 JAK2 MAD1L1 MPL MRE11 NBN OCA2 TCL1A TERT
